Source: Rummagene, which extracts columns of genes from supplementary tables. Genes are given as human symbols even where the study used another organism, and not in the table's order.

Genes (12): BPGM DERA DRG1 EIF4ENIF1 IGF2R LMO3 MGST1 NPVF SFI1 SLC15A5 SLC22A1 SPMIP4
Column: pone.0211908.s020.docx-0-Gene_name
Caption: = 0.39, HP(FTPD) = 0.45, Hp(LTPD) = 0.21) (Figs 2C, 2D, and 5A and **S13 Table**)  The top 20 selected genes in the FTPD-LTPD comparison.(DOCX)  Click here for additional data file

Genes (83): ACADM ADGRL4 AGBL1 ANAPC7 APBB2 ARB2A ARL13B ARPC3 ATF3 ATP6V0A2 AURKA BATF3 BICDL1 BPGM CACNA2D4 CAMSAP2 CCDC62 CEP162 CIT CSTF1 CYCS DDX55 DENR DERA DNAH10 DRG1 EIF2B1 EIF4ENIF1 FAM184B FANCA GCNT7 GPN3 GTF2H3 HTR2C IFT81 IGF2R IL13RA2 INSIG1 KDM2B LCORL LMO3 LRRC8B LRRC8C MANBA MAPK13 MAPK14 MAS1 MGST1 MIMS2 MORN3 MRAP2 NCAPG NCAPG2 NFKB1 NPVF ORAI1 PATZ1 PDLIM1 PIK3IP1 PRKACB RABGAP1L RANBP17 RC3H1 RHBDL3 RHOT1 RTF2 SDK1 SFI1 SLC15A5 SLC22A1 SORBS1 SPMIP4 STRAP STX19 SYK TCTN2 TPPP2 UST WDR75 WFS1 ZFHX3 ZFHX4 ZNF276
Column: pone.0211908.s015.docx-0-Gene_name
Caption: 99 genes were found to be under selection between the FTPD and LTPD populations (**S8 Table**)  The genes under selection between LTPD and FTPD.(DOCX)  Click here for additional data file

Genes (6): CBLB FAM53A HCN1 HS6ST1 IGF1R PREP
Column: pone.0211908.s019.docx-0-Gene_name
Caption: 1,357 of HCN1 resulted in expression of a splice variant in the AS population (**S12 Table**)  The annotation of Indels identified in the M-AS comparison.(DOCX)  Click here for additional data file

Genes (18): ARMC8 ATP5MC1 CALCOCO2 DBR1 ELOVL3 HCN1 HOXB7 HOXB8 HOXB9 LHFPL2 LRMDA MITF NOLC1 ODR4 PDC PITX3 PLA2G4A PTGS2
Column: pone.0211908.s018.docx-0-Gene_name
Caption: lower Hp value (0.14) in the AS population (Figs 2A, 2B, and 4A and **S11 Table**)  The top 20 selected genes in the M-AS comparison.(DOCX)  Click here for additional data file

Genes (70): ABI3 ARHGAP22 ARMC8 ATP5MC1 CALCOCO2 CARS1 CBLB CIMIP1 DBR1 DUSP16 EDEM3 ELOVL3 ERCC6 EYA3 FAM53A FBXL22 FGFR1OP2 FRMPD2 GDF10 GNGT2 GYS2 HCN1 HOXB13 HOXB7 HOXB8 HOXB9 HS6ST1 IGF1R IGF2BP1 INTS13 L3MBTL3 LDHB LHFPL2 LRMDA LRRC18 LYST MEF2A MITF MOXD1 NAP1L4 NIBAN1 NOLC1 OCA2 ODR4 PDC PGPEP1L PITX3 PLA2G4A PPCS PREP PRG4 PTGS2 RANBP10 SAMD3 SLC2A1 SMPDL3B SNF8 STX7 TM7SF3 TPR TRIO TULP4 UBE2Z USP3 UTRN VAT1L XKR8 ZCCHC24 ZMYND12 ZNF536
Column: pone.0211908.s014.docx-0-Gene_name
Caption: 78 genes were found to be under selection between the M and AS populations (**S7 Table**)  The genes under selection between artificial selection populations and their ancestor.(DOCX)  Click here for additional data file

Paper: PMC6368380
